Paper: PMC9035824
Source: Rummagene, which extracts columns of genes from supplementary tables. Genes are given as human symbols even where the study used another organism, and not in the table's order.

Column: fimmu-13-882589.nxml--Factors
Caption: CR or PR were independent protective factors of OS (P=0.001, and P=0.025, respectively) ( **Table 4**)  Univariate analysis and multivariate analysis of risk factors in EBV-positive LAHS patientsHRHGBNEUTPLTALTTGFIBIL6EBV DNA>105 copies/mLENKL or ANKLanti-HLH to anti-lymphoma v.s. anti-HLH treatmentCR or PR v.s. NR
Genes (7): FBL, IL6, HR, NAAA, GPT, TG, CYGB
